Paper: PMC3942293
Gene lists read by software from the paper's tables and supplementary files (Rummagene). Names were converted to human gene symbols, whatever the organism studied; row order is not kept.

Column: 594093.f1.pdf-3-Gene_name
Caption: Table S1: The clinicopathological data of the laryngeal cancer cases involved in the primary tissue culture.Table S2: The clinical characteristics of the 149 patients with laryngeal SCC used for ELISA.Table S3: The clinical characteristics of the 70 patients as the sources of preoperative and postoperative blood samples.Table S4: The protein identifications in all the CM samples.Table S5: The list of proteins previously reported in the serum of head and neck cancer patients.Table S6: Forty-nine candidate biomarkers of laryngeal SCC in the “secretory/releasing” database.Table S7: The performance of KLK6 in distinguishing cancer cases from controls at selected cutoff pointsFigure S1: Representative images of HE-stained sections of normal tissue (A) and matched tumor tissue (B) derived from one laryngeal SCC patient after 0 h and 48 h in vitro, respectively. Magnification 200×.Figure S2: Cellular components significantly enriched using the BiNGO tool, with the Benjamini & Hochberg False Discovery Rate correction for multiple testing and all human annotations as the reference set. The GO terms and their significance (negative log of the P value) are separately displayed on the x- and y-axes. “Extracellular region part” and “cell surface” are highlighted in the red box. P values less than 0.01 were considered to be statistically significant.Figure S3: ROC curves with regard to the plasma KLK6 concentration discriminating laryngeal SCC patients from controls. The discriminatory power of the cancer cases from healthy cases, benign cases, and non-cancer cases are shown in A, B, and C, respectively. The values of the area under the ROC curve (AUC) were 0.587 (95% CI: 0.519-0.654; P=0.014) for A, 0.567 (95% CI: 0.501-0.633; P=0.047) for B, and 0.576 (95% CI: 0.517-0.635; P=0.010) for C  Click here for additional data file
Genes (20): ACTN4, ALB, CLIC1, HSPB1, LDHA, CTSL, ANXA1, GAPDH, P4HB, IDH1, FGG, PGK1, CA1, MMP1, ANXA2, LMNA, GSN, ALDOA, F13A1, ENO1

Column: 594093.f1.pdf-4-HSP90AA1
Genes (27): ANXA5, HSPA8, PRDX6, DSP, SDC1, VIM, VCL, GSTP1, PGAM1, ANXA3, HSP90AB1, SFN, HSPA1A, LCP1, HSP90B1, TKT, MSN, MMP3, HSPA5, PSMA4, EEF2, COL6A3, YWHAB, EZR, SERPINB1, PPIB, THBS1

Column: 594093.f1.pdf-5-HSPA4
Genes (24): NPEPPS, HBA1, PSMA7, GDI2, RPS27A, YWHAZ, PRDX1, TGFBI, PPIA, YWHAE, CLTC, PSME1, GSTO1, TALDO1, HBB, PGD, TRAP1, ALDH1A1, TPI1, ACTR3, GLOD4, LUM, VCP, H4C1

Column: 594093.f1.pdf-6-IGHG3
Genes (26): LGALS3, CAPN1, PKM, UBA1, TF, TYMP, GOT1, DCN, PDIA4, PFN1, FTL, OGN, CDH1, ACTN1, GPI, CSTB, FGB, MMP2, S100A8, SERPINE1, LTF, LAMC1, LDHB, AKR1A1, S100A9, FN1

Column: 594093.f1.pdf-7-TNC
Genes (24): PDIA3, PRDX2, TGM3, PEBP1, CALR, S100A11, COL18A1, LCN2, ADH7, IQGAP1, CAPG, EEF1G, ILF2, MDH2, MDH1, BLVRA, CAPZB, PSMA6, COL14A1, YWHAG, ARHGDIA, CAPZA1, SERPINB5, HSPG2

Column: 594093.f1.pdf-8-BLMH
Genes (26): CAT, H2BC11, SERPINB2, ANXA4, RPLP0, SOD2, DPP3, ATP5F1B, FLNB, GOT2, PLEC, ECM1, IVL, A2ML1, KRT1, FGA, LTA4H, PDIA6, SERPINB13, PGLS, KLK10, SOD1, PGM2, TIMP1, CYRIB, KRT6A

Column: 594093.f1.pdf-9-ALDOC
Genes (26): ANXA8, APEH, NME1, MMP9, XRCC6, HSPA1L, PRDX3, PSMB1, ENO3, SERPINB3, KRT5, ALDH3A1, RNH1, TNXB, PEPD, MIF, KRT4, PSMA1, HSPA6, KRT10, WARS1, CKMT1A, PLS3, AHCY, BLVRB, CFL1

Column: 594093.f1.pdf-10-MYH9
Genes (25): NCCRP1, CNDP2, ARPC4, CAP1, CA2, ERAP1, PSMB2, GGCT, PARK7, TXNDC5, NUDT5, SERPINA1, A2M, POSTN, PSME2, QSOX1, GSR, CAND1, SPTAN1, CLSTN1, NAMPT, MTAP, EEF1A1, RUNDC3A, H3C1

Column: 594093.f1.pdf-11-C3
Genes (25): YWHAQ, KRT19, KRT13, HNRNPA1, JUP, COL6A1, JCHAIN, PSMB4, KRT14, VWF, PSMA2, KRT15, PTX3, BGN, MPO, XRCC5, FLNA, CBR1, FAH, GPX3, IL6, RPN2, NME2, SOD3, CTSD

Column: 594093.f1.pdf-12-S100A2
Genes (25): ACTR2, ERO1A, VAT1, EIF5A, LGALS3BP, SF3B3, TAGLN2, SERPINB9, NIBAN2, KPNB1, FABP5, TUBA1B, KRT9, PIR, ACTB, UGGT1, AK2, SDC4, HNRNPD, ST13, CHI3L1, CRYZ, RPL10A, KRT17, EIF3B

Column: 594093.f1.pdf-13-ARPC2
Genes (23): APOB, AKR1B10, GLUD1, PTMA, FTH1, HBD, ARPC3, CS, CEACAM5, ALAD, LAMB1, AZU1, KRT16, ASS1, PTPRF, PIGR, ANXA6, KRT8, IL1RN, WDR1, CUTA, APEX1, PSMB8

Column: 594093.f1.pdf-14-PRDX5
Genes (22): LYZ, RSU1, DDB1, DSG3, ACTC1, RDX, TSN, ARHGDIB, PREP, PITPNA, SELENBP1, PLS1, AP2B1, CYCS, UBE2K, CAPZA2, KRT2, GANAB, GNPDA1, CLCA4, HDGF, MVP

Column: 594093.f1.pdf-15-UGP2
Genes (26): USP25, PSAT1, LGMN, USO1, SYNCRIP, PDCD6IP, PPL, ABHD14B, TLN1, AGRN, TMPRSS13, SPRR3, CORO1C, HEBP2, COL12A1, HSPH1, NAGK, PLIN3, API5, VPS35, IPO5, DDX39A, CRNN, ISOC1, XPNPEP1, CLIC3

Column: 594093.f1.pdf-16-AGR2
Genes (24): SERPINC1, RO60, HP, CFB, SLPI, SERPINA3, COL1A2, CD14, FBP1, ELANE, TPM3, CP, HPRT1, VTN, SERPINE2, FH, H2AZ1, CXCL8, SPARC, TXN, KRT7, CSTA, SERPING1, C4A

Column: 594093.f1.pdf-17-HSPD1
Genes (24): CORO1A, COL15A1, TPSAB1, PGM1, PABPC1, PSMB5, TARS1, LAP3, PSMA3, ERP29, MAT2A, HK1, PCMT1, PTBP1, CAPN2, HNRNPA2B1, AKR1B1, CES1, SERPINF1, TGM1, ECI1, PPIC, TIMP2, KRT3

Column: 594093.f1.pdf-18-ARCN1
Genes (27): ACTG1, ANXA11, FASN, ARHGAP1, STC1, LAMB3, ECH1, ARF3, PTGR1, TAGLN, TRIM29, AKR1C2, DSC2, YWHAH, SERPINB8, UBE2N, PSMB3, DEFA1, ILF3, SPTBN1, PTPA, UBE2V1, TPM4, B2M, LAMC2, GSS, BAX

Column: 594093.f1.pdf-19-SEPT7
Genes (24): EIF3L, KLK13, KLK6, DDTL, KCTD12, ERP44, RNPEP, HRNR, MUC5B, ABHD8, UNCX, ACO2, TMPRSS13, OLA1, EVPL, KRT73, KRT78, DMBT1, GBP6, DRG1, ACAT2, MAT2B, VASN, GTF2IRD1

Column: 594093.f1.pdf-20-Unnamed_0
Genes (16): PFAS, SH3BGRL, APOH, AHSG, A1BG, XPO1, KRT6B, TXNL1, CFD, ASMTL, LYPLA1, INS, PSMD11, MACROH2A1, ORM1, AHSA1

Column: 594093.f1.pdf-21-Unnamed_0
Genes (23): PSAP, CFH, CLU, IDE, DLD, C1S, BPGM, VCAN, PARP1, HEXB, CTSG, CXCL1, CPA3, CKB, SLC25A5, TUBB, CTSB, INHBA, PRSS1, PRKCSH, TPM1, PCNA, RAC2

Column: 594093.f1.pdf-22-ARSA
Genes (27): FBLN1, EEF1D, ITGB4, PSMB6, SPRR1A, CD9, H2AX, FUT3, THBS2, ADSS2, GDI1, AKR1C3, IMPA1, NUCLEOLIN, ANXA7, MX1, ITIH2, AZGP1, PI3, MUC1, PSMA5, MAPK1, HSPA9, EIF2S3, GSTT1, CTNNA1, PSMB9

Column: 594093.f1.pdf-23-Unnamed_0
Genes (25): CTSC, MYL6, RAB11A, RAB10, DCD, DPYD, UBE2L3, EIF6, SERPINH1, CCT5, GLO1, LGALS7, EIF4A1, AHNAK, ALDH9A1, S100A10, HNRNPU, EIF4G1, DSTN, SNRPD1, ACLY, RAB7A, H3-3A, SERPINB4, THOP1

Column: 594093.f1.pdf-24-PRDX4
Genes (24): NAPRT, NUMA1, KATNAL2, PCBP1, MOB1B, KYNU, PSMD2, EIF4A2, IGFBP7, LAMA3, ANP32B, CD109, AEBP1, PSMD5, ABI3BP, SCFD1, PKP1, KRT74, SLURP2, PCOLCE, FSCN1, BPIFB2, LAMA4, OCA2

Column: 594093.f1.pdf-25-DCPS
Genes (15): AK3, DERA, HDHD2, ARHGAP10, SPON1, ENOPH1, HNRNPAB, NIF3L1, VDAC3, UFC1, H2AJ, SDCBP2, CCT7, IL36A, SCIN

Column: 594093.f1.pdf-26-Unnamed_0
Genes (18): CA12, ZBTB24, ARPC1B, ARPC5, COPE, GIPC1, TPD52L2, NRDC, EML1, OPLAH, CACNA1A, PLRG1, CES2, EIF3H, PDXK, DIAPH1, NUDT21, KALRN

Column: 594093.f1.pdf-27-UGDH
Genes (22): UTS2, ABCA1, EGFR, F2, ADA, SEC14L2, ATP6AP2, PRKD3, LETM1, GLRX3, C1R, DDAH1, KRT75, LDLR, AIFM1, ADH1C, KRT33A, CST3, CTSV, CRTAP, DDAH2, MT-CO2

Column: 594093.f1.pdf-28-Unnamed_0
Genes (17): SLC4A1, APOA1, COL1A1, HPX, HLA-B, TFRC, CAPNS1, APOD, AMBP, HLA-A, RPLP1, APCS, EIF2S1, C1QC, AMY1A, C4BPA, SEMG1

Column: 594093.f1.pdf-29-SSB
Genes (16): GNAI3, HNRNPA1, LGALS1, RBP1, ENO2, MMP7, CSF3, TACSTD2, NPM1, KRT18, HMBS, HLA-B, GAA, GUSB, UROD, MMP10

Column: 594093.f1.pdf-30-ESD
Genes (14): COL6A2, CHRNB2, PYGB, FDPS, CEACAM1, SI, ANPEP, G6PD, ETFA, TPT1, HARS1, PIP, UCHL3, NID1

Column: 594093.f1.pdf-31-IGFBP3
Genes (18): S100P, CTSS, RPS3, MRC1, TPSB2, PTMS, GSTM2, UQCRC2, U2AF2, ITGA6, TCP1, ACO1, PRTN3, CRABP2, EEF1B2, LMNB1, ITIH1, PAICS

Column: 594093.f1.pdf-32-C21orf33
Genes (17): MAN1A1, SRP14, CTNNB1, COPB2, ACTN2, CPOX, GPC1, FBN1, ATP6V1A, GBP2, GBP1, SERPINB6, PPP2R1A, PPP1CC, KRT20, PHB1, ADSL

Column: 594093.f1.pdf-33-Unnamed_0
Genes (9): AARS1, CXCL5, VDAC2, PSMD8, PRCP, IDH2, PSMB10, MCAM, PITPNB

Column: 594093.f1.pdf-34-CARS
Genes (12): CAMP, SEC24C, DUSP3, SMS, COPA, HSD17B4, RABGGTB, HNRNPF, ZNF132, NUP153, PPP5C, KLK7

Column: 594093.f1.pdf-35-HSPA2
Genes (23): UBE2I, SEC13, ESRRG, RAN, KRT83, RPL7A, RELN, RPL11, LCN6, PSPH, MTPN, HNRNPK, HSPE1, TUBA4A, PLTP, PAFAH1B2, RPL30, GRB2, PSMC6, EPPK1, UBE2D3, PPP2CB, NAPA

Column: 594093.f1.pdf-36-PRKDC
Genes (18): GBE1, EPS8, LRP2, AKR1C1, LMAN2, FKBP4, ACY1, BPTF, EFEMP1, TWF1, LMNB2, LRP1, SORD, NUCB1, SET, AP1B1, MUC2, GOLGA4

Column: 594093.f1.pdf-37-COTL1
Genes (21): GRK1, PCK2, KRT72, GNAS, IMMT, OCA2, MUC21, PPP1R7, SNAP47, MESD, SPARCL1, PLEKHS1, SEC23A, SYPL1, ACTBL2, TXNRD1, LY6D, CSPP1, PSMD6, TP53I3, SURF1

Column: 594093.f1.pdf-38-C9orf104
Genes (17): ATAD2, H3C15, TATDN1, ANXA8L1, SSH2, BROX, GSTA5, CYB5R2, C1QL3, HIBCH, TWF2, MICAL2, CROCC, GDPD3, FAHD1, GALNT5, KRT40

Column: 594093.f1.pdf-39-RALYL
Genes (18): DSCAML1, FAM186B, NAXE, NT5C, ALDH16A1, TMEFF1, TTN, POPDC1, DHX40, KTN1, BICD2, LRRC75A, CD163, DOCK4, WDR31, MFSD8, ABCA5, ALPK2

Column: 594093.f1.pdf-40-DDB2
Genes (25): ISOC2, KRT35, KRT12, TEKT5, GALM, DCUN1D1, EFHD2, FAM3C, AKR1E2, S100A16, OTUB1, GOLGA1, FAM3D, NDRG1, CPPED1, CORO1B, NECTIN4, UFD1, PXDN, USP7, IPO9, TMIGD2, MYDGF, TXNDC17, INTS12

Column: 594093.f1.pdf-41-LXN
Genes (21): COPS4, ACBD3, PRSS22, EPB41L4A, BKGD, CARD11, WNT10A, NLN, NIT2, SPINK5, CAPS2, EPB41L1, MRPL13, AASDHPPT, SH3BGRL3, ISYNA1, KRT82, TMEM109, PPP1R3E, HEBP1, PTPN23

Column: 594093.f1.pdf-42-MAN2C1
Genes (18): SLC7A7, LRP1B, VPS29, TMPRSS13, CPNE7, RRBP1, FBLN5, POLR3E, DNPEP, SRP68, PUF60, GRHPR, SAE1, KLK11, ADPRS, STEAP1, MRC2, SEPTIN11

Column: 594093.f1.pdf-43-COL17A1
Genes (12): CLIC4, CAB39, LSM2, NDRG2, FCGBP, RPH3AL, F11R, NCKAP1, AP1M2, GDA, PRPF19, CLCA2

Column: 594093.f1.pdf-44-Gene_name
Genes (21): AFP, S100A9, MMP2, CD59, EGFR, MYH1, MMP3, ACTA1, PFN1, FGA, PRDX3, KRT19, STAT3, SAA1, SERPINB3, MMP13, CAT, LGALS3BP, IL6, EGF, HSPA1A

Column: 594093.f1.pdf-45-Gene_name
Genes (25): TNXB, MMP9, CALR, TIMP1, P4HB, CDH1, VCL, TGFBI, SERPINA3, ALB, SERPINE1, GSN, ANXA2, CHI3L1, VWF, TNC, S100A8, VTN, THBS1, IL1RN, GPX3, TAGLN2, SERPINC1, PIGR, LUM

Column: 594093.f1.pdf-46-SERPING1
Genes (23): TXN, THBS2, VCAN, SPARC, A1BG, ITIH2, CLU, DCD, TPSAB1, AZGP1, KLK6, AHSG, FBLN1, ELANE, SERPINF1, CD14, COL1A2, PRSS1, APOH, PCOLCE, TIMP2, INS, APP
